Gene lists read by software from the paper's tables and supplementary files (Rummagene). Names were converted to human gene symbols, whatever the organism studied; row order is not kept.

Genes (1235): SLTM SENP6 CCN2 NIPBL PLA2G15 WAPL NECAB3 HBQ1 KIN MAK16 RPL28 LARGE1 MTOR MDFIC TSPYL1 PRIM1 KDM2A MRFAP1L1 PSMD10 ZFTA TOP2A MCM10 NHLH1 TNFRSF10B TROAP CKAP2 TCEAL4 AURKA ERN1 FLRT3 MED17 CCR2 ZNF165 OR10H3 PIKFYVE CDC25C CD24 CD3E CAPN15 NECTIN2 GFPT2 ARFIP1 SPAG11A PUM1 PLK2 OBI1 FAM76A HSPB6 NPHP4 DNAH6 H2AZ2 TRIM8 CPA2 TRIM10 KIF15 SRP72 PPP2R3C NFYB INSR THBS4 IFIT3 CDCA2 BTF3 SWAP70 ZMYND8 NCAPD2 AP4S1 SGPL1 HMGB2 GAPVD1 SOCS6 IL9R BRF1 CTNND1 CDC25A SOX21 SEC31B DDX10 KIF11 NUFIP2 GLTP ACSL3 TSC22D3 TLE3 ESR2 ANAPC10 FHOD1 USP2 CDK5R1 UBR2 WNT8B CDKN2C TBC1D2 ZNF217 CYRIA LUC7L3 C1D CNNM3 HOXA9 PLD1 PRC1 E2F7 FAM117B IGFBP7 JMJD6 LARP4 ACOX1 RPS6KA6 COL4A4 CEBPG CLCNKB PUM2 TFE3 PTPN13 UBE2D1 RBM8A C8orf48 FILIP1L PHF10 KIF22 ITIH2 CD164 TSPAN31 DDX5 POLE2 ABCA6 LAMTOR5 GPR32 SEC24A NIPSNAP2 ST6GALNAC5 S1PR2 PTP4A1 POLD3 RMDN1 KIF20A FSHR FUBP3 PAK6 RIOX2 DNAJC10 UBE2S ZNF652 ZBTB18 LRTM1 ZNF189 INSIG2 HMGN4 CDR2 SMAGP RAB29 IL17RB MCM3 RCHY1 ABAT MED13 RNF6 FBXO32 KIF20B CLTRN MTDH ADGRG6 HMGA2 LRRC47 BTG4 NRF1 ARHGAP11A JUNB PTGR3 SLC39A9 RNF114 CDC73 NUFIP1 C1RL MAP1LC3B ELOVL1 TP53TG5 CBLN1 MORC2 NOC3L TRIM45 PTCH1 CKS2 TLK2 ASF1B ACSL1 UTP14C GRIN2B NPC1 ELMO1 RETREG1 GOLGA8B TTF2 SURF6 BUB1B E2F5 VAC14 CDC37L1 PNRC2 FBXL14 SLC12A3 SMG6 SYN2 GRPEL1 SERPINH1 LRIG2 FHL2 ECM2 CAMKV SUCLG2 NUB1 RNF149 PATZ1 KIF18B FASTKD3 RIN2 GAS7 FZD2 HMGB3 RS1 HAS1 ITGA9 ABI1 GZMK EXOSC8 MYOM1 ITM2B RBM3 HBP1 RPL39L NPHS2 OR7A17 KCNJ4 POU2F1 MPHOSPH10 NIF3L1 TFB2M NCOA7 KDM5B GIMAP5 UBE2G1 JADE2 ZNF551 DR1 SYF2 SLC33A1 GATA6 HTR4 RCOR1 CALB1 MED24 VCAN TEDC2 ZBTB35 POU4F1 NR1I2 WBP1L C6orf15 NDE1 CDCA7 MED7 DLD RNF26 GFPT1 MAGEL2 MKNK2 DAXX APOBEC3B HIC2 OSBPL2 FEM1B GINS2 NCAPH SST ZBTB11 DYNLL1 VEZF1 CCDC59 LGR4 SERPINB1 CHEK1 DCP2 ZNFX1 LRFN4 AURKB LTA HDC SLFN11 CDC27 FOS TGIF1 PPP1CB NAV2 RAN H2AC6 CEP192 CABP5 TSN ZNHIT6 KIF14 ERAP2 APOL6 PPP1CC HERPUD1 PSMC6 MPHOSPH9 HOXB5 SNX1 TTC39C C8G FAM117A DBF4B SACK1D NAT2 MRC2 SVIL ZRANB2 WNT5B CLDN1 CCDC85C ASMTL ATP2C1 UBR7 SLC7A11 PRKCB EXO1 SOX7 ZNF202 SMYD3 SLFN12 DYRK1A CCNE2 MTO1 MSL2 UMOD NEK2 HIF3A FHIP2A SLC19A2 NMU NLGN3 ANK3 IKBKB HS3ST2 TRAF3 B3GNT5 KNSTRN MED4 LDB3 CCL18 H2AX CCND2 CD38 RPL37 NFIL3 KDM5A FRMD4B ELK3 AHCTF1 TSNAX ZNF207 TNFRSF19 TPRA1 BFAR FOSB CHRNA5 RND2 CEP350 TEAD4 ETV1 LRATD1 DENND4A PIR FAIM IL40 TBL1XR1 MTF2 KDM4B TDRD1 ABCG1 ATG2B CHIT1 RTN4RL1 USP33 KCTD9 EPHB4 PLD6 TIPIN LPO DHX40 AMOT STEAP4 ZNF518A IFNAR1 DSC3 ZFC3H1 RBM7 INO80B PLIN3 NRARP FST NUAK1 SLC22A8 DRD1 PMPCA ADCYAP1R1 UNG REV1 FBXO3 RDH11 TBL2 PDCD4 RIGI COG5 CDHR5 CNOT6 KMT2D PLEKHA5 DTX4 ZNF468 DEPDC1B KATNAL1 TEK UTP3 GALNT5 CDCA8 WDR43 FJX1 OLR1 RFX5 GTF2H1 ARPC3 MTMR6 CLIC3 SV2B VPS4B PLEKHB2 PSTPIP2 DCAF6 TNIK GAR1 PAXIP1 PLXNB2 MICALL1 PCBP3 SCLT1 PHACTR4 PDP2 UBP1 MTHFS TOR4A TRIM27 POLR1G AUH ANLN USP6NL CBLL1 LTBP3 NTRK3 WBP4 ENTPD4 HOXB6 ART4 PCF11 NOX5 MXD3 CYP24A1 SLC25A22 MGAT2 MYOZ1 SNAPC1 EIF4A2 TPD52L2 RBM26 IBSP SLC35D2 PCNA WDR11 B3GNT2 SUN2 CDKN1B CRHBP INF2 LSM14A ITGAV STAG2 CXCL6 RXYLT1 DIP2C CXCL1 MED22 GALC FANCE TTC9C ICAM2 CYP2A7 HSPA13 MCFD2 EP300 EBAG9 SDF4 DLGAP5 GATA2 SLC5A5 PBX3 SEC31A DNALI1 BCL2L14 OPCML DCLRE1C RBBP6 PARP14 C6orf120 ZNF267 ACACB TAF1A KIAA1217 CYP27A1 HNF4A CENPA WNT10B CLDN4 NUDT7 CTPS1 CADM3 LYRM2 TCEAL9 SIRPA POLR1C SGK2 BIRC3 NR0B2 HPSE2 TFPI PLK1 SIVA1 HMGCR TMEM150A CTCF SEC24D GNAO1 CPB1 PMAIP1 SPAG5 TACC2 KIDINS220 BIRC5 GLCCI1 CDT1 CHORDC1 DTX2 ZNF622 GRIN1 AMD1 RWDD3 CCNE1 PDCD2 SLC6A4 PCMTD2 NOP16 NTNG1 YTHDC2 ATF1 CKS1B EPS8 FNBP1L GRID2 DSCC1 G2E3 IFIH1 IL27RA FOXN3 SACS DNAJC2 SSPN RAD51 SYP TCF7L2 TM4SF1 MOAP1 FETUB HEXIM1 RC3H1 DEPDC1 PASK CKAP5 AHSA1 AKTIP CCNF CCNJ CCNG2 HJURP NCAPG SINHCAF UBTF PRPF39 NXT2 E2F1 POLA2 CDK7 TOB2 TANK SMPD1 TMEM167B PCYOX1L EDRF1 EIF3A PSMC3IP RPRM TRIM16 ZNF24 ODF2 OR1A1 ZNF432 MAD2L1 USP7 TMEM167A SIGLEC5 ZMYM1 REEP1 PLEKHF1 OLFM1 CLINT1 CCNT2 FMR1 CDC20 SLC38A1 CLC OIP5 GRTP1 PIF1 SIX1 HSPB8 ATF2 THAP11 NFYC ZNF770 NACAD NUF2 ATXN1 IL10RB CLEC2B GPRC5B KIF23 GRHL2 CCL1 ADM RACGAP1 VGLL1 EIF1B GRHL3 BTG1 RAD17 ANKRD46 SLC2A6 PSG3 PTRH2 TTK LIPT1 NNAT ZNF594 MARK3 NOAZFP NR4A3 MLC1 CUL4A VSIR SCNN1B NPR3 SKIC3 HP1BP3 DTL AKAP8L CEP55 FOXF2 ANGPT1 QTRT2 MLLT3 TGFB2 KNL1 SLC52A2 CCNB1 TP53RK CCNG1 NTN4 RLBP1 CEP70 TNFAIP2 TNFSF15 RAB5B APCDD1 UTP14A THUMPD1 MAOB PEX5 GABARAPL1 ZBTB6 RAD52 FAM3C ITGBL1 NUDT6 LRRC41 CDS1 FGF4 CDK19 IGF1 MPZL2 PPP4R3B SLC2A5 PABPC1L POLE CXCL14 MSL1 RBM23 DCUN1D5 NID1 IQGAP3 CACNG3 LAMC1 BAG3 MAT2A KIFC1 DNA2 P4HTM MCM2 SEC14L1 CHMP5 CDKN2B WNT6 MAG TBC1D31 ZFP64 BLTP1 GLYAT UBE2Q1 CNOT2 CD83 GTSE1 KRIT1 CBX4 TAF7 STS SPOP KHDC4 TRPV5 NUSAP1 LARP7 HMMR TCF19 WDR74 EXOSC10 ADD3 YTHDF3 CIRBP RLIG1 GNL2 AHI1 TDG SMIM14 NFE2L2 CYBB E2F3 SLCO1B3 SLCO4A1 SPC25 STX6 OGDHL HNF1A TMEM97 PLXNA1 ZC3HAV1L RIMKLB TET3 GDPD5 SAP30 DDX6 DDIT4 H1-10 ZMYND19 STAT3 ASGR2 BRD8 ARHGAP19 KLC1 ATXN3 CLK4 IL2RB KDM6A ZNF410 ZBTB7A TIPE1 RGS7 KYNU OSBPL9 EPS15 ZBTB2 IFIT1 NOD1 EPOR MYL2 THBD ZDHHC11 IL2RA PBK CHAF1A SP2 PTTG1 BTN3A2 DRD5 IRF7 MATR3 SLC16A3 SH3BP5 ZCCHC8 DACT1 SIRT1 RBM4 REEP4 AIRIM SLC25A24 PRPF38A CANT1 FBXO30 SACM1L ARID4B CLDN10 ZNF567 FUBP1 STX2 RANGAP1 CCND3 DUSP10 ARHGAP12 NACC2 TMEM248 CHRM2 RRN3 CD5 ASPM GNG7 TFF3 LARP1 BSDC1 RNF138 CAPZA1 ACTR6 CRY1 CSH1 TSSC4 LRRC15 KIF18A SPAST SEC23A CCNB2 TAF11 UBE2B TACC3 LSM5 FCGBP NEO1 OPRK1 MED12 PUS3 TRDMT1 DNAJB6 SLC38A2 RALGPS2 C1orf116 AICDA MEX3C MCM6 KIR2DS1 PSRC1 DZIP3 RAPGEFL1 DCHS1 SAR1A DPYD ERF SNAP23 H4C3 TERT FBXW2 HMG20B ARID5B ESPL1 CKAP2L USP36 NOTCH2 DYRK2 MUC2 VGF MAP2K5 PIGA SOX15 AVL9 KMT5B PIMREG OGFR IFNA16 NEDD9 PKNOX2 RNF111 KLHL15 STRADA GRB7 RABIF PNN CDK8 NFU1 XBP1 POLR3E RGS4 PDX1 AJAP1 PDE8B TNS1 IFIT5 HLA-DPB1 CEBPB CD70 STXBP3 DDR2 NUP88 ZNF529 FUT5 TFPT OPTN PEX11B GDF9 HOXA1 ATP2B1 LILRA5 SS18L1 DBF4 KLHL28 CTR9 ANP32E C17orf75 CLPX ATP11B CTH MATN1 CEP68 CASP6 MYO7A ZC3H8 CSF2RB EIF4E KLRK1 ZKSCAN5 NOTCH1 CHAF1B CSNK1D HSPA1A OR1G1 TAF4 NEU1 MPZL1 PDCD11 IL18 CEMIP2 BCAR3 PAWR MYC PKP2 HEG1 TPX2 GUCA2B SLBP NUP35 HABP2 AEN ECE2 TRIM11 ZNF12 LBR PPP2R5C BLM IFIT2 CEP83 ZNF367 PHF23 DCT NT5C2 PUS7 RABGGTB EFHC1 RRS1 ARFGEF2 SPINK5 PCNX4 BARD1 DLGAP1 LPCAT1 HOMER1 WSB1 GAS2L3 RPIA NUP160 IFRD1 DDX59 PTK6 ADORA3 TAS2R16 ZMIZ1 WDR76 SFPQ NDUFA5 PITX1 SERPINB13 HNRNPH3 DNAJA2 METTL4 NET1 UCHL1 RNF31 AGFG1 NIBAN2 RHAG H1-0 CYP11A1 KIF4A TNFRSF21 MSH6 CTSO BMI1 CCNA2 CDCA3 ESRP1 SHMT2 ACAA1 SLCO3A1 CD177 TUBB2A PDGFA ACO2 RDH16 DKC1 LAMB1 FZD7 NUP50 ZNF296 DNAJC6 DNAJA1 CCL2 PPRC1 SHCBP1 KLK13 ALG2 CRP ZNF503 PPM1E AASDHPPT CEP76 QPRT MREG BTBD3 MID1 GJB4 CENPF PPP3CB PHF8 RRH RCCD1 HCCS WAS UCK2 FRAT2 SCNN1G MAP3K21 UBE2C DDI2 RIBC2 RBMXL2 SGO2 MCM5 AIF1 NEUROD2 UPF3A SLCO5A1 CDK2 RRM2 GNA15 ZNF302 NUP98 ECT2 OPRPN FGD3 TRIM22 CCDC91 CADPS2 NDUFB1 GHRH STARD13 BUB3 USP8 CDK1 GPR12 KLF5 NEUROD6 VPS37B RAP2C TJP1 RNF4 ARL6IP1 EIF3J CD2AP CDC42EP1 METTL13 TMCC3 TBX4 H2BC13 RMI1 BRAP ELMO2 NFATC1 ERCC5 STAMBP HNRNPA3 SPTLC2 CENPE GJA1 LSR SVEP1 ZNF277 HECW1 SLC29A1 RABL6 SLC6A9 GRB10 PSPH IBTK NUMB NUDT19 CDKN3 CDC6 LGALS8 CDYL H2AC11 KIF2C WDR3 NEURL1B SIX4 ERBIN ADAMTS1 SLC6A12 GPSM2 LAMP2 ITGA7 RMP64 KCNG2 TINAGL1 RFC4 ANXA3 TRIM6 HGSNAT ANOS1 FNBP4 TIMM8A HRG MAP4K4 ANKRD27 CREB3L2 MAP2K3 REST FEN1 CEP135 MAFK CDC25B TRMT61A GRSF1 CCNC LFNG KANK2 CBR3 ZCCHC10 LDLR ASF1A MEAK7 UBE2I TARS1 CASR MNX1 IER5L EAPP RP2 RFC2 CYB5B NAXD FOXN2 IL20RB C6orf132 BRD1 MKRN1 BUB1 CCSAP PPM1B PLPP6 SS18 GMPS LYSMD2 TMEM243 SYNGR4 KCNMB3 JUND ADGRF1 CACFD1 KLF3 SMNDC1 INPP5F PUS1 SRGAP2 EMP1 RAB36 ATP8A2 ZFAND1 RSBN1 EIF2AK3 NDC80 SUCO BTNL8 HAO2 TOGARAM1 HYLS1 KPNA2 AFF1 ACSL4 MED16 SEC24B MITF SPA17 MKI67 MNS1 MYO1B
Column: NIHMS973253-supplement-4.xlsx-Sheet1-Pena-Diaz
Caption: in the CIN70 list generated by independent methodology in multiple tumor types (Figure 3A; **Table S3**)

Genes (259): CDCA7 NFE2L2 SLBP TOP2A EIF4E NDC80 NPAT CDKN2D KMT5B STK17B NUSAP1 ARL6IP1 TLE3 TREX1 NUP98 CHAF1B ZMYM1 HSPA1L CKS2 KIAA0586 SAP30 KIF20A DEPDC1B KIF14 MAN1A2 TPX2 NDE1 SMTN TMEM243 H2AC25 CEP55 PRIM1 PASK CLK4 SMIM14 MCM5 CDC25B PKMYT1 CDC6 RACGAP1 ZNFX1 TBC1D31 CDC27 CDCA3 TGIF1 SGO2 WSB1 UBE2S CASP2 ZNF207 HMGB3 TCF19 FBXO32 NEDD9 H4C3 SLCO4A1 CASP6 PTP4A1 ZMYND19 FBXO5 TM4SF1 NCOA3 PLCXD1 RCOR1 ZBTB14 DHFR KIF23 GLI3 H1-0 E2F2 BRD8 GTSE1 IFIT2 PSRC1 ZNF165 CLSPN BUB3 BARD1 PTTG1 IVNS1ABP TACC3 E2F1 ESPL1 DDX10 NEIL3 NUF2 ATAD2 SLC38A2 H2AC6 CKS1B CENPE SACK1D CCNB2 SPAG5 JPT1 BUB1B CEMIP CDKN2C MAD2L1 IFIT1 HMGCR CNNM3 EFHC1 TNS2 SHCBP1 GPSM2 MCM10 PBK AURKA LBR MSH6 CEP70 PIF1 ANP32E MKI67 SLC25A27 MCM3 DNAJC3 H2AX DONSON RFC2 KIF11 MKNK2 BUB1 CKAP2 H2AC17 HMGB2 TUBD1 PLK1 E2F8 ARHGAP19 NUP35 KIFC1 KIF18A UBE2C GOT1 KLF6 BAG3 POLD3 ARHGEF39 RRM2 ADGRE5 CCNF DNAJB6 GATA2 UNG CKAP5 DNAJB1 BIRC5 HSPB8 CDCA2 CDKN3 CDR2 PIMREG CENPU BBX FZR1 HMG20B GINS2 RNF26 EXO1 CDC20 SLC7A11 CKAP2L ZNF217 BIRC3 BRCA1 MCM2 RUNX1 ANLN KIF2C RAD54L MCM4 SAXO6 CHAF1A PCF11 ATF7IP LARP1 HMMR AHI1 PITPNC1 H2BC21 INSR RFC4 DEPDC1 KLF9 RSBN1 CDCA8 TRIM45 TTK SDC1 PRC1 H4C2 METTL4 ASF1B KIF4A LIPH DNAJA1 RAD51 NEK2 CASP8AP2 KIF22 KNSTRN JADE2 OIP5 MSH2 SFPQ AMD1 CCNE1 HELLS NFIA WEE1 CDC25A CTNND1 LMNB1 JUNB CTPS1 DZIP3 BTG1 RBBP8 TROAP KPNA2 PCLAF PCNA CCN2 LDLR OLR1 E2F7 CIT SP1 ECT2 RANGAP1 CDKN1B ASPM VANGL1 GAS2L3 SNAPC1 BLM ARHGAP11A CENPF AURKB ADAMTS1 CENPA CDC25C DCLRE1C ADGRG6 FEN1 CCNE2 CCNB1 DTL ZNF267 NIPBL NOTCH2 HSPA1A NUP37 CCNA2 NFYB MCM6 E2F5
Column: NIHMS973253-supplement-4.xlsx-Sheet1-Fischer_et_al_5-3_Prolif_Sig
Caption: in the CIN70 list generated by independent methodology in multiple tumor types (Figure 3A; **Table S3**)

Genes (957): CEP72 DCAF16 KNOP1 MKI67 CCNE1 TK1 BCS1L RAB8A LRR1 STIL CCDC18 CCDC150 CDC25C CCDC34 MRPL17 DEPDC1 KHK HNRNPA2B1 CIP2A CSE1L DOLPP1 DSN1 SLBP YEATS4 RNASEH2A IFT80 SLF2 ABHD2 PMF1 TTF1 H3C8 H2AC6 MPHOSPH9 METTL2B RAD51C HSPA9 HEATR1 RNPS1 PBRM1 INTS7 AZIN1 H4C13 ATF7IP PDS5B PARP2 ZNF684 PCF11 TDP1 CCSAP H3C7 DGCR8 TAF5 CHEK1 CEP152 RBBP6 IQCB1 ELP5 STAT1 GTPBP3 GTPBP2 LARP7 FAM111A BRCA1 PTGES3 EXO1 CCNB1 SPC24 POLQ FANCC TRAIP KHSRP HAUS1 DCP2 NUP155 WRAP53 GTF3C2 NEDD1 NEIL3 SSBP2 ARL13B MTRFR DCPS H2AC20 MEIS2 ARL6IP6 NIF3L1 SRSF3 ATAD2 FKBP7 TRIM45 SEC22C DPYSL2 CDK5RAP2 MAD2L1 NSD2 BORA ZNF273 NRGN GADD45A THEM4 POLD1 UBE2S ACP1 BUB1B IPO11 FN3KRP DBF4B HAUS3 CAND1 ILF3 TRA2B PIF1 RAD51B HDGF CKS2 RUMY4 HNRNPA1 CWF19L1 NUP50 PGAP2 CENPU EAF2 EXOSC3 CIT CCDC77 NUSAP1 CDC20 ACTL6A DCK RECQL4 UTP15 LAS1L RFC4 RBBP4 UTP4 RPL39L MCM6 NSMCE4A NUFIP2 SNRPA SP4 TIMELESS TUBA1C POLR1F MELK TEDC2 KNTC1 LSM5 H2AC25 PLK4 HMGB1 CDKAL1 LNPK NASP ZNF85 CDC42EP4 DNMT3B SAPCD2 NUP98 IQGAP3 NAP1L1 FAR1 SUZ12 CENPH TBC1D31 TCOF1 BMPR1A ZGRF1 GPR180 ATAD3B USP37 HAUS4 LRRC45 FZR1 STMN1 DUT KPNA2 KIF18A GRPEL2 PARPBP TMPO DARS2 H2BC14 TMEM18 NOP58 CMC2 USP1 MIIP FIRRM ALMS1 ZNF695 AAAS ASXL1 PNN FEN1 SRSF1 NCAPD2 SS18 MSH2 DDX11 H2BC17 MXD3 NUP62 CCNF CNOT9 RAPGEF6 HCFC1 ZNF587 SLC3A2 ATF4 ERI1 DCAF15 TUBG1 DBP SLC25A36 HSP90AA1 FRAT2 CDK4 DR1 NCAPG2 BIRC5 LIN52 FAM76B CDR2 PYCR3 CDC6 MTBP NUCKS1 LDAH KIF15 CCNA2 CUL3 TARS1 TCERG1 TCEA1 NFATC2IP EXOSC9 TICRR GSTCD HNRNPD FANCA ACD LSM3 E2F8 CDK2 CENPC HROB PTBP2 SEC14L1 UBE2D3 MRPL3 NUP205 DCLRE1C HNRNPH1 DHX15 RPIA MCM4 CDC25B H2AC8 CKLF CKAP5 UBE2T CDCA3 ZWILCH PNRC2 HINT3 CDCA8 TXNDC12 CHRAC1 PCLAF ARHGAP11A TROAP CKAP2L KDM1A TOE1 SYNCRIP EHBP1 SPATS2 UCHL5 RBM8A E2F7 WDHD1 POLA1 HAUS5 CEP83 DEPDC1B BCAR3 BCL2L12 RTKN2 MASTL ZNF680 SLC25A40 DTL H1-2 DHFR GAS2L3 CTDSPL2 MMS22L IFIH1 LDLR OPA1 EXOSC8 FBXL20 SKA1 SACK1D FANCB PRKAA1 GTSE1 USP28 HAUS8 THOC1 RAD21 GEN1 FBXO5 PATL1 LIN54 ABCE1 CENPL KLHL23 CTCF BIRC6 RFWD3 ACACA RFC5 FOXRED1 PRKDC HMGB2 TCTN2 G2E3 RNF2 PPP3R1 H2AC12 MYO19 ZNF551 GABPB2 USP39 PTTG1 CEP57 H2AC21 TMX1 ZBTB14 XRCC2 TMEM109 BRD8 H3C4 ZNF138 TEDC1 GINS3 SRSF2 RAD54B ATP23 CREBZF SPAG9 DCLRE1B H1-3 PHTF2 NUF2 GRK6 H2BC9 WEE1 E2F1 SGO1 KIF11 HMGB3 SMIM14 DLGAP5 CBX3 HMGN2 C4orf46 CCNB2 RSBN1 HIRIP3 MZT1 EZH2 MAT2A HNRNPA3 THRAP3 HAUS2 ITGB3BP WRN H2AC13 AGPAT5 PRIM2 C9orf40 FASTKD4 AK2 RPA2 EXOSC2 TRIP13 ARHGAP19 H1-5 TNPO2 GPD2 PRC1 CNTROB SPAG5 KNL1 HNRNPH3 C2orf69 NF2 EBP H4C1 POLD2 AUNIP HELLS SLC1A5 ARRB2 KIF2A ZNF184 ASF1B MUTYH FAM110A ZNF267 UBE2C RPS6KA5 ZNF207 ZNF367 MSH3 H3C10 CDK1 OBI1 CDT1 NOLC1 KIF2C STK17B RFC3 KIF18B HAUS7 NAA15 RAD9A CLIC4 MYADM ANAPC1 ZNF45 MDC1 ORC3 GGH NEK2 MSH6 ZNF530 IFRD1 ESCO2 ANKRD17 LMNB1 ERCC6L UNG POP7 SLC25A19 PPIH TEX30 C1orf174 FANCL PPP3CB FAM161A SKA3 SFPQ DIAPH3 ZNF473 PCNT ZRANB3 SMC1A CNOT1 SPC25 TTI1 CEP97 H2AX AMD1 LSM4 HJURP PPAN-P2RY11 FIGNL1 GINS1 RNF26 CDKN2D GPR19 AURKB H2AC14 LIN9 DTYMK ZNF518A SLC38A1 MIS18BP1 SERTAD3 FAM111B CENPA H4C5 DSCC1 SMCHD1 RRP9 EXOSC5 KIF20B CEP135 PASK PFAS PKMYT1 POLA2 RFC1 HADH H2AC15 HS2ST1 GNL3 MTFR2 NET1 CDCA4 RRM1 PIMREG HAUS6 CEP192 RTTN DCLRE1A ANLN RMND1 MACIR CLN6 SAP30 KPNB1 BLM SSRP1 GABPB1 H4C9 WDR76 NOC3L ATAD3A PRPF4 GART SFR1 BUB1 TOR1AIP1 EMG1 CKS1B DZIP3 FIGN KNSTRN APOBEC3B FAF1 SMNDC1 WDR4 AEN NCAPG DDX46 CDCA5 BRIP1 LCORL CAD KIF14 HLTF DDX10 SLF1 MARCKS CASP2 TSEN15 MCM5 CCDC14 POLD3 NUP93 MIS18A CENPN DDX39A AFMID NCAPH2 TTLL4 IFRD2 AHI1 HNRNPDL HNRNPAB RANBP1 INIP CENPP RAD23B ASPM BCLAF1 NUP153 SNRPB TP53INP1 BYSL ARHGEF39 SUPT16H TONSL WBP11 EWSR1 SRSF7 H2BC13 MTF2 SMARCA5 AFG2A TACC3 PKP4 UACA RAD54L HSPD1 ZNF100 CDC45 NDC1 PMAIP1 HMGXB4 HNRNPR SMC3 NUP88 KMT5A THAP12 BRIX1 H2AC17 DBF4 SUV39H2 PIGK JADE1 MRE11 SUV39H1 SP1 FBXO4 CDCA7L NUP35 DNAJC9 DNMT1 PIGW WDR46 RANGAP1 BTG1 MCM3 BRCA2 MAGOHB UBR7 EIF2AK3 CCT5 JUND RMI1 PIM1 STAG1 ZW10 CENPK FKBPL EFHC1 RSRC1 HNRNPF AP2B1 MND1 ALG10 GRWD1 CHAF1A SRRM1 CISD2 MNS1 ZMYND19 MAP3K20 ING1 NPAT FAAP24 SHMT2 PKNOX1 TMEM97 TOP1 TRIM59 DDX21 ZWINT ORC1 HAT1 CEP295 EME1 PALB2 PBX3 NTAQ1 L3MBTL2 KLHDC4 RHEB RNASEH2B CDC7 NOTCH2 XRCC4 H3C2 POLR1E ORC2 GPSM2 LCMT2 TFDP1 TOP2A CHEK2 RDM1 CEP20 CKAP2 KATNA1 POC5 COQ7 CFLAR MED30 REEP4 CDCA2 RAD51AP1 USP53 CYP51A1 MAZ CLSPN OXNAD1 PHF19 PSIP1 CWC27 UBE2R2 KIF22 NUP58 RAD23A SNRPD1 KPNA3 HACD2 MCM10 CCHCR1 UHRF1 PPP1R10 SMARCC1 SNRNP40 DEK CEP55 RNPC3 VRK1 PRR11 POLR3K FANCE H3C13 XRCC3 GATAD2A HMBS LONP1 PAFAH1B3 PRIM1 DCAF1 CEP57L1 NXT1 MYBL2 CENPQ CEP85 ZNF146 HNRNPU EBAG9 MCM2 RCC1 SLFN11 ZNF24 NCOA5 NUDC POLE HSPE1 CENPM TMEM39B TNPO3 TOMM40 NUP54 TMEM209 EIF3A TMEM138 ANP32E SAXO6 KIF20A CDC25A TOP3A ESPL1 TFAP4 FANCD2 CACYBP SMPD4 SLC16A1 H4C3 FOXM1 H2BC21 SHCBP1 NCAPH METTL16 KHDRBS1 SMC2 PCNA ETV5 OARD1 RMI2 RUNX1 TCP1 ZNF714 PTBP1 H2AZ2 PRIMPOL CDCA7 ODF2 CPAP TAF1A TCF19 G3BP1 H4C4 METTL4 CENPF STIP1 H2AZ1 RHNO1 IFT25 PGP LBR KAT7 EXOC4 ATAD5 SMC6 KCTD9 XRCC1 SGO2 FNBP4 SENP1 TTF2 SNRNP25 CDKN2C LYRM7 RFT1 FANCI LIAS DNA2 GPATCH4 PPAT HASPIN TTK KIF23 NEMP1 RDX TRIM37 SMC5 HMMR HNRNPA0 KIF4A BAZ1B LRRCC1 MYBL1 NUP160 RIF1 NUDT1 ARHGAP11B CENPW C5orf24 SAAL1 TUBB KIF24 RAD18 ZMYM1 FANCG NIPBL NUP43 CDKN3 NUP85 CHCHD3 FUS WDR62 RAD1 GINS4 MIS12 JPT1 COX20 VPS26C CHTF18 CASP8AP2 POU2F1 SF3B3 CEP78 RAD51 POLE3 XTBD1 ABHD10 ATF2 H2AC7 DDX20 H4C8 IFNAR1 ABCB10 MRPS18B SMC4 TUBD1 NCAPD3 ECT2 SKA2 CBX5 ZNF724 NUDCD2 EIF4E H2AC4 ARRDC3 SPDL1 BARD1 H3C15 PAICS H2AC16 INCENP PSMC3IP OIP5 MCM7 NDC80 E2F2 ORC6 ZNF107 RACGAP1 RASSF1 ARL6IP1 DDIAS SIVA1 DHTKD1 FANCM EIF3B MCM8 MTHFD1 GINS2 R3HDM1 CARHSP1 FKBP5 AARS1 DYRK1A SIN3A H3C12 MRTO4 SCLT1 AURKA AHCTF1 ANKRA2 SAE1 HYLS1 PLSCR1 PLK1 GPR137C TOPBP1 NT5C3A KIFC1 H2AC11 NAPEPLD SKP2 BUB3 RPL22L1 GMNN SRSF10 PIGA RFC2 SLC29A1 SASS6 ZNFX1 PEX3 TOB2 C18orf54 RBL1 PSRC1 HSPA8 CMSS1 NCBP1 ARID2 CENPE GPATCH11 CCDC15 TIPIN ZNF92 POC1A C5orf34 MYC PBK CENPO SLC1A4 H3C3 RRM2 NUP107 TPX2 POLE2 GGCT
Column: NIHMS973253-supplement-4.xlsx-Sheet1-Dream_Targets
Caption: in the CIN70 list generated by independent methodology in multiple tumor types (Figure 3A; **Table S3**)

Genes (277): SS18 TPX2 ANLN PLK4 GAS2L3 INCENP SMAD3 GTPBP2 PDS5B ZNF165 DLGAP5 NUCKS1 MZT1 CDKN2D CIP2A ARHGAP11B DBF4B CDC25C PSRC1 LMNB1 NEDD9 ARHGAP11A KIF14 CACYBP CKAP2L PIF1 PLK1 MIS18BP1 CIT CENPF DEPDC1 H4C3 RAD54L CMC2 FARSB CDC25A ASXL1 SPC25 IFT80 BIRC5 MTF2 MXD3 H2BC9 KIF18A H2AC15 RFWD3 KIF20A H2AZ1 POLE GPSM2 KIF11 UBE2C LIAS CCNA2 SMCHD1 NCAPD2 SKA1 KMT5A FNBP4 H2AC17 E2F8 SLC25A40 UBE2S PCNT KPNB1 TICRR CDCA8 HNRNPA2B1 H2AZ2 SACK1D PIMREG SF3B3 KIF15 CENPO LIN9 TOP2A DCP2 CDK1 ATAD2 ESPL1 NCAPG ATF7IP ARF6 CHEK2 SMIM14 FAM110A LARP7 ZFAND3 CENPN KIFC1 GTSE1 DCAF16 CMSS1 ECT2 SUN2 LDLR NDE1 CNOT1 ANP32E CENPL SCLT1 NUP98 LSM3 ODF2 ELP4 NUP35 HNRNPA1 MRPS18B KIF20B BUB1 EEIG2 KIF23 INTS7 AURKA CKAP5 CCNB2 REEP4 IQGAP3 NAV2 TMX2 DR1 MAD2L1 PHF19 TXNRD1 PGAP2 HYLS1 ILF3 ASF1B NUP205 ATAD5 CDKN2C UBE2T KCTD9 ZGRF1 CBX3 DBF4 USP1 BUB3 PRR11 KIF4A RANGAP1 BRD8 STK17B H2AC11 H3C7 CDCA5 SMC4 HNRNPA0 CENPA HP1BP3 ARL6IP1 H3C3 H2BC5 RRM2 PGP NEK2 CDCA2 DTL DARS2 NUDCD2 DYNLL1 NUF2 KIF2C HMGB2 FZR1 HMMR TOMM40 C2orf69 TUBA1C TTK CEP295 CEP55 NFIA SMC3 MTFR2 CENPE TAF15 PPP2R5C ASPM EIF3B CDCA3 NDC80 NCAPH NDC1 SFPQ CDC20 USP13 TOR1AIP1 LSM5 EZH2 CKS2 CKS1B CDKN3 IMMP1L H3C4 RNF26 TACC3 PTTG1 CDC25B EIF4E CCNF METTL4 SGO2 CAND1 KNSTRN H3C2 FBXO5 TAF5 BORA H3C8 PTP4A1 AURKB H2AC8 RACGAP1 TTF2 KIF18B SPAG5 SKA2 EIF2AK3 GAR1 H2AC21 CCDC34 DNAJB4 NUSAP1 H2AC16 NUMB LBR H2AC12 CKAP2 GRK6 KIF24 DEPDC1B CBX5 CENPW H2AC7 RNFT2 BUB1B IPO11 RSBN1 H2AX DCLRE1C JPT1 STIL WEE1 EXTL2 PIM1 PRC1 POC5 TCERG1 OIP5 MDC1 SGO1 DZIP3 ARHGAP19 PTGES3 KPNA2 CEP70 TGIF1 ESCO2 ARHGEF39 RAD21 C5orf34 G2E3 PPP1R10 H2BC17 MKI67 KIAA0586 CEP192 CCNB1 NFE2L2 RUMY4 SLC7A11 PARPBP HASPIN NOP16 HJURP TROAP
Column: NIHMS973253-supplement-4.xlsx-Sheet1-MMB_FOXM1_Targets
Caption: in the CIN70 list generated by independent methodology in multiple tumor types (Figure 3A; **Table S3**)

Genes (501): H4C9 CDC6 LRIG3 EBAG9 DGCR8 GRPEL2 POLD2 HNRNPD GMNN TCP1 MCM7 SENP1 H2AZ2 IQCC USP1 ERLIN1 MEIS2 ZGRF1 CMC2 POLD3 HACD2 CDKN2D SRSF7 CISD2 MTBP ATF7IP ATAD3A AK2 HSP90AA1 TAF5 IGF1R CENPQ CDT1 UHRF1 STAG1 PCLAF CAPRIN1 DDX46 HNRNPAB LRRC8C NUP188 TMEM138 CEP295 PTGES3 CEP78 STIL KLF11 NUF2 MYB ATAD2 MYC ELP5 INSR ASXL1 MCM6 NUP155 MAT2A LARP7 IPO9 NOLC1 CCHCR1 TK1 PRR11 TIMELESS RFC3 XRCC1 SKP2 H2BC9 TMX1 LRR1 HAUS4 GABPB2 H1-10 KNOP1 PDS5A LCORL IFT80 MAGOHB RANBP1 MAP3K5 RAD54L RHEB DPYSL2 FIRRM KIF18A E2F2 PSMC3IP ANLN DDX11 BUB1B NEDD4 FANCC PRKDC CENPU HNRNPA1 FANCD2 UBE2R2 NCAPG HMBS RNF4 RFC5 CCDC18 SLC1A5 SMC1A PPP1CB MUTYH CCNE2 CNOT9 ILF3 PLK4 NUDT21 DIAPH1 PHF13 SSBP2 FAM76B STMN1 SRSF1 SMPD4 WDR62 WRN INO80 S100PBP RAB8A HAUS8 CENPH NUP85 PCF11 POT1 RTTN ZMYND19 TICRR TMEM18 FOXRED1 GATAD2A H2AC15 NSD2 MCM2 MIS12 CCT5 PRELID3A H2BC17 TCAF1 NAV2 TOPBP1 GLI3 GINS3 HMGB1 PDS5B ANP32E ARL6IP6 ASF1B SSRP1 PAQR4 NUP62 PARP1 SNRPD1 HNRNPU SPATA33 CENPN FBXO5 SUZ12 ACP1 SLC20A1 GINS1 ORC1 RNASEH2A SIVA1 FUS POLA1 NPAT MSH3 BLM TLE1 HLTF NCAPD3 H2AZ1 CTCF ESCO2 PMAIP1 BCS1L CDKN2C HMGN2 UCK2 POU2F1 CHCHD3 DNA2 PKP4 NUP58 MAD2L1 DSN1 LSM3 DHX15 NCAPH2 BRIX1 WDHD1 YEATS4 CDCA7 RPS6KA5 NEMP1 KCMF1 PHF19 RBL1 TSR1 MCM5 GK CBX3 SUPT16H HSPE1 NCOA5 TREX1 GPR137C MYO19 NUSAP1 CREBZF RFC1 SIN3A SLBP SLC25A40 ACTL6A DEK NUP205 RFC2 NASP GNB4 BAZ1B H2AC12 PNN MYBL2 CDC45 MCM4 EXOSC2 JADE2 METTL2B FBXO4 IGF2BP1 KANK2 LSM6 ZBTB14 GART E2F7 OBI1 SFR1 ALG10 MMS22L NUCKS1 POLE CHAF1A MND1 CNP DDX21 RMND1 QTMAN DCLRE1A FANCI PRIM2 PHLPP1 FKBPL CEP57 ZRANB3 RFWD3 DUT PATL1 ANO6 RAD51AP1 BRIP1 CENPM RMI2 CDC7 NTAQ1 SLC25A36 FANCG MCMBP DCLRE1B OARD1 GGCT POGLUT3 ITGB3BP H2AC17 NOP58 PAICS HAT1 TYRO3 SMC5 DNMT1 USP37 XRCC2 NUP50 KAT7 SMAD1 AURKA MZT1 UNG BRCA1 NUP107 EZH2 SMARCA5 CBX5 RNPS1 KIF24 NUP98 TFAP4 E2F8 NFIC TUBG1 PIGW MDC1 FAM161A MRE11 POLA2 GPR180 RSBN1 SF1 TTLL7 TIPIN MRPL17 RRM1 HSPA8 BARD1 MCM3 POLE2 DNAJC9 SRSF2 CLIC4 CDK1 PIM1 GPD2 ATAD3B LIN9 AZIN1 AFMID DDX20 SNRPB CCDC34 OSBPL10 UCHL5 FEN1 CAD UBR7 CEP192 KIF2A BUB3 KLF5 H4C1 TRA2B LIN52 MBOAT1 EXOSC9 NSD3 YARS1 EXO1 GTPBP3 DCLRE1C MAZ PASK UBE2D3 HNRNPA2B1 ATAD5 CDK5RAP2 TMEM243 LOXL3 PPRC1 CDKAL1 HAUS2 TTI1 POLD1 E2F1 OIP5 DBF4 CEP152 FANCL FANCE RAD1 TFDP1 SMC4 NFATC2IP TPR LSM4 HMGB2 MCM10 CNTLN HSPD1 UBTF HAUS1 EXOSC8 HNRNPA3 SSH2 KIF15 TOR1AIP1 TOE1 RIBC2 DONSON LIN54 HNRNPR ZNFX1 PBX3 MTF2 CDC25A SPRED1 PRIM1 MTHFD1 CHRAC1 LRRCC1 PCNA BORA SRSF10 SLC3A2 H2AC11 RIF1 RMI1 COLGALT1 KPNB1 H4C4 AMD1 MSH2 ARRB2 SAP130 SMC3 SMAD2 FOSL2 JUND HEATR1 MSH6 TMPO GMPS CLSPN ZNF367 SPAG9 NCAPG2 H4C3 CTDSPL2 DCK SP1 ATF2 SKA2 CENPK CEP55 CARHSP1 CASP2 SNRPA WDR76 SP4 PPAT GTPBP2 IVNS1ABP R3HDM1 GINS2 DCPS HMGXB4 DLG1 TNPO3 CHAF1B KMT2A HNRNPA0 HAUS5 CNOT1 FAF1 CLUH BEND3 CHEK1 WEE1 BTG1 BRCA2 RFC4 RBBP7 HELLS QSER1 DDX55 NOC3L ORC3 RPA2 SF3B3 FAM111A H3C7 RAD51 RBBP4 GPRC5B ROCK2 NF2 LMNB1 CDCA7L TRIM37 RRM2 FAM111B MCM8 EMP2 HNRNPDL INTS7 CASP8AP2 ABCE1 CBX1 AHCTF1 USP39 PLSCR1 DCAF16 SLF1 CDK2 KNTC1 C1orf174 TCF19 DTL SLF2
Column: NIHMS973253-supplement-4.xlsx-Sheet1-Rb-E2F_Targets
Caption: in the CIN70 list generated by independent methodology in multiple tumor types (Figure 3A; **Table S3**)

Genes (1156): SMAD6 GCN1 GNE DLGAP1 LIMD1 PICALM EXOC6 LMNA TRAFD1 ATAD2 REP15 PRORP ANP32E GRB14 HMCN1 RAB29 POR GRAMD2B RACGAP1 ACTN4 CATSPERE RAD51B COPS7A AOPEP PAPPA2 THAP9 COL4A6 RFX5 JRKL HSPA13 FYN THSD7A SHF PHACTR2 ARHGEF39 GCNT2 KIFAP3 ARHGAP19 COL1A2 UBP1 SAE1 GALM WBP2 MRPS30 OPN3 GIPC2 RPLP1 RCN3 FBXW4 OSBP PPP1R35 KRT81 OSBPL10 STK4 CARD8 RPS27 PLK1 PTPRJ DLG4 DNAJC5G POLR2E PDE4DIP PSMB4 ADK CCDC80 ABHD17C SENP7 PTPRC CD83 JARID2 EEIG2 PTGES3 STAMBPL1 ZCWPW1 RUNX2 THRB TPD52 SCGB1A1 DLC1 ZUP1 CENPL NRBF2 ASAP1 SUCO DNAH2 WRNIP1 CFLAR DHX8 FAM169A DDR2 RAPGEF1 RAD51AP1 FCGR3A USP5 UTP3 COMMD1 GGPS1 ABI3BP PHF19 RFWD3 GSN ZDHHC14 AMN1 SLC29A3 COL4A2 CACNA1A EXOSC2 PDXK PIEZO2 CTNNAL1 NTRK2 PAFAH2 AP2S1 CAMK1D NUP35 KLF9 IQGAP3 PDE4B FGF12 GNAT3 NEDD9 UBE2T AURKB SNRPG SNED1 ZC3H11A H2AC15 HHAT YAP1 BATF H3C4 MYO5C CKAP5 CCDC171 KRT10 H2BC15 ARHGAP5 CUX1 KIF4A OTUD7A ADIPOR2 FZR1 TGFBR3 QRICH1 PTPN2 PALLD HNRNPA1 FTL WDR25 CD53 ARHGEF12 ANTXR1 NARF TNFSF11 ADGRV1 ZNF662 MLH1 CENPF B4GALT1 GLG1 CNST MDM2 RHOB H2AC4 UBE2S ATG5 TGIF1 GLIS1 SLC45A4 GLA VIT PPP1R12B FAM117B XXYLT1 TRAF1 PGAP1 TRPC4AP AVPI1 KBTBD6 KIF2C FCGR3B ATF3 RTN2 DPH6 RASSF1 PPM1H CSGALNACT1 ADSS2 NUP160 MAP4 GIN1 EIF4E TAF15 PREX1 BASP1 CDKN1B SAP30BP FRRS1 SKP2 CRIM1 CALCOCO1 SGK1 FYB1 OCLN ANKRD52 CA14 UTP11 LIFR ATXN10 FNBP4 OXCT1 SGO2 CLIP1 ATXN1 NUCKS1 SVIL CEP44 RASA2 MYO1E DCBLD2 AURKA HSPA6 UFC1 DHRS7C SFPQ CHRNB1 TMT1A H2AC16 COQ8A TMEM115 NFIA CPS1 PZP ZNF230 SMUG1 WRAP53 H3C3 SSX2IP BORCS5 TRIO LY86 MGA DBF4 DUS3L CNTRL RAD54B SYNE1 CCDC146 RAB11FIP1 TTF2 NEK2 PHF12 VPS41 NET1 NRP1 LAMB1 ABL1 RBKS CABCOCO1 HTR1D SACK1D ANKRD28 MAMDC2 CEP290 SLC25A44 AKNAD1 PDCD4 NOL12 CAPZA1 DMD ADAMTS5 C12orf57 RIC8B PI4K2A CHMP4B PXDN ZNF473 INPP5A ABL2 CDYL CACNG6 CDH3 NR3C2 FBXO5 ARHGAP26 MMACHC SESN3 ZSWIM8 NIPBL PRCC DCAKD CCDC50 BDH2 DNAH11 ZBTB38 WIPF1 VXN ATP6V0A4 CCDC174 H2BC5 SEMA3F DCBLD1 TUBB4B BAIAP2L1 LMNB1 RPS6KB2 LPXN CACNA2D4 TPK1 TLE1 ITGB8 GARNL3 MED27 PCOLCE2 CDCA2 MLLT3 LTA4H TMBIM6 NT5E BOD1 HAX1 OSMR ABI1 MTRF1L CACYBP LDLRAD3 IDH3A SLFN5 CEMIP2 ENPP7 MCTP1 LRRC7 TFB1M SPSB4 UBC TNRC6B PNPO SLC8A1 VTI1A PPIL1 OPA1 DMAC2 GPN3 IZUMO1 RHEB ESCO2 CENPA FMNL2 ARHGAP11A PIP4K2A PAX6 TLCD5 ANKS1A CXorf58 PLIN3 RUBCN EML2 IFT74 LIAS VCPIP1 GALNT7 EIF4E3 CD160 PTTG1 SPDYE6 CIAO2A ARHGAP11B FOXN2 MYO16 RPS16 GNA15 PLOD2 ADGRG6 UGT3A2 FBN1 SLCO3A1 ZNRF2 KBTBD2 PTCH2 EXO1 ROCK1 IRF2BP2 CHEK2 TRIP13 ZFAND3 KIZ FLAD1 USP54 TAF5 PDE3A H2AC13 H3C7 CDKN2C NME1 GRPEL2 CA11 ARID1A KPNA2 CDIN1 LIN37 SYBU SNX16 PFKFB2 NCAM1 DCLK2 DCAF8 LAMTOR2 ZIC2 GALNT11 LRRC28 GFOD1 FBN2 DISC1 MYPN SNCA PIGA NCS1 NDC1 ZNF652 CISH SMOC1 CCNB1 PBX1 ARFGAP3 VKORC1 FGF14 CARM1 STEAP3 ZNF224 EDN1 ANLN ATP5PB LURAP1L LCA5 USP3 SPC25 GALNTL6 CDH17 CKAP2L ADAMTS18 SLC19A2 MTCL2 WDR70 FBXO28 SPTBN1 LAMA4 MCM3 EXTL2 PDXP SRPK2 GDF3 TM4SF1 GBA1 DPP9 ZNF221 WDPCP CRTC3 GNAL RPS7 INCENP ANXA2 NUMB LIN9 HDAC8 NUAK2 MOXD1 ELOC TSKS ERC2 HYAL1 RNF26 PI4K2B ALG10B MGRN1 DUSP14 DTNA UQCR10 UBE2C SMG7 ASPM DENND5B CDKN2D TMEM143 TBC1D5 PBRM1 SLF1 ANKFN1 H2AZ1 SMC4 USH2A ABCC2 ADORA2B COQ2 EYS SPIDR TOP2A PIP5K1A SLC1A3 SYT1 KIF11 PKIG GPX8 UBAP2 GMDS ZNF417 KIF15 CORO1C DNAJC13 EYA2 ABTB2 TMEM245 AP2B1 SHC4 HSPA1A TOM1L2 MB CKAP2 CDC42EP4 CEP70 DCP1A PDGFC HYDIN DCP2 TCP11L1 FSTL1 CEP97 S100A10 MAP3K9 MED19 RUNX1 H3C1 GYS1 PRKG1 GNG12 RANGAP1 NOP16 GTF3C6 ARHGAP6 FOXP1 AP2M1 COL25A1 CKS2 ANG KIAA1549 STX18 SNUPN MRPS16 ELAVL2 MRPS22 HMGA2 MZT1 ATP9A THSD4 NDE1 CENPW SMURF2 APP RPL23A ADORA3 ATAD3A RASIP1 ZNF341 PLCL2 SGMS2 DIO2 PRKCI MRTFA ZNF165 ITGB3 C2CD3 ENOX1 MED24 H2AX PKN2 ABLIM2 MRPL51 KMT2E RBMX ESYT2 ADGRF1 CACNB2 LAS1L SHTN1 H2BC9 KIF20A MYRIP STXBP6 BCAT2 DPYD ANAPC13 DZIP3 NPR3 LMNB2 NINJ2 EZH2 JPT1 IGF1R ANXA4 H3C2 SCAMP3 ITPKB RAG2 PDE1A MEGF9 IL24 PDLIM5 PPM1B RUVBL2 TPX2 PER1 PAN2 FNIP2 ARSJ TULP2 MVB12A BTF3 STIL PLCB1 QNG1 BFSP2 CUBN SORBS2 TMEM102 SECISBP2 FUBP1 COPZ1 STARD8 RSRC1 TMBIM4 DFFA PDGFRL TXNDC2 NF2 EXOC6B PTTG1IP RANBP10 COA1 RABL3 WDR81 UACA SLC25A25 ZNF225 PDHA1 C4BPB BUB3 DSN1 NDC80 TMEM107 SPAG5 TIMM9 FARSA ANAPC7 P3H2 WEE1 RUSC2 DDX47 SMC3 MAPKAP1 CEP295 DMXL1 SHC1 SLC7A14 PSMB7 ADGRF5 PPARD RSBN1 DLGAP5 ING4 KRR1 DYNC2LI1 BBIP1 AFAP1 ANKRD55 ANO6 NOS1AP PAPSS2 COL28A1 COX7B EMSY RAB30 SPECC1 FAABTP EFCAB11 FAT4 PHF21A DSE CEP192 CCDC90B ASXL1 EEF2 WNK1 COL5A1 NHS WAC BNC2 DBF4B SH3RF2 TRAF2 COG1 MYO10 COL15A1 BAZ2A LIMA1 HNRNPA2B1 CENPO DNAJB4 ATP23 CHM MITF PSPC1 PITPNB TRIM7 RBM20 ZNF772 CPN2 PRC1 CLASP1 ANK3 ZEB2 PLEKHA4 SLC7A11 RAB11B ARMC1 ATG7 ARL8B CACNA2D3 KCNJ16 ELOVL5 TICRR PHKB IKZF3 TPM1 BABAM1 SULF1 DENND4A OLR1 OTULINL PIF1 KIF23 VAV3 FBL CDK5 ARMH1 GPR32 PNPT1 PRPF19 CCDC6 TMPO PDE4D ZNF552 PSMD9 SLC26A11 CCL28 CD70 ERI3 UPP1 TYSND1 MUSK ARNT2 ABCA5 DQX1 PPP1R9A ATF6 ALPK2 UNK MGLL PLD1 H2BC11 PMS2 TEX14 PPM1L ASCC1 RSRC2 CSTPP1 CCNT1 RAMAC CHCHD5 LPIN2 BABAM2 SLC39A9 GTF2A1 BCAP29 ATG4C CREB3L2 RNF145 KIF18B TGFBR1 PDCD6 MLKL ZNF785 BICD1 ITGB1 NUDCD1 PTPN14 PHF14 ZMYND8 PRR13 ATF7 EPB41L4A COL12A1 CNIH4 VASP CAND1 ATF5 MGAT3 TLX3 MAP3K7CL TMEM109 BMP6 MIGA1 ATXN2 KIF14 LYSMD1 NUP205 MED7 NLN DDAH1 PACS1 KREMEN1 KIF2A PDE9A FZD2 MANSC1 UTP23 SMG8 MAD2L1BP VWCE CDCA8 PLXNA2 MET SUCLG2 PARP16 ZCCHC8 TBC1D8 SEL1L FAM185A ACTR1A KYNU TMEM60 ZSCAN12 BORCS6 TGFB2 TSHZ2 SPEF2 CKS1B CDK6 UBE2R2 SIK2 C12orf43 TMEM51 TFPI DEPDC1 RNF43 HJURP PRKAR2A AHCYL2 SNTB2 FANCC MYNN LUC7L2 MRPL24 SRPRB CFTR GPR108 C5orf34 ZKSCAN8 TARS1 TESK2 TTK CCN5 KANK4 LSMEM1 LMTK3 USP13 TMEM14B MBNL1 MORF4L2 NAV2 SIPA1L2 LRRC8D TM4SF4 RAI14 ROBO1 TBC1D12 TOX ITPR1 DUSP16 SCN1A PCBD2 APOLD1 ATAD5 CACNG8 SLC9D1 PTPRR YEATS2 C1R MT2A TIAM2 RTN4 TBCK PATJ HMMR MAL2 ADGRG2 TRIM71 MAP2K4 ARID1B ZFC3H1 KIF18A LRRK1 H2AC11 EMP1 UBALD2 RBM15 BRSK1 H2BC17 H3C8 MTSS1 ZMAT3 PTMS TMEM160 NUDT3 MAML2 H2BC21 CDC14A ZNF774 PIMREG CAMTA1 NSRP1 H2AC12 CDK1 AK5 SGIP1 ARMH3 UBLCP1 LCORL EDNRA RABGAP1L FAT1 PALMD HNRNPUL1 ASZ1 AOX1 PSMD8 RPS26 RERE C19orf53 PKD2 MTFR2 PPP1R10 NCAPD2 BTRC H1-5 PCCA RIC1 PRTG GORAB RAD21 BACE2 FHAD1 DLG2 SART3 MKLN1 HDAC9 NCAPG CRB1 TXK ARSG ASB5 COPS4 TMX1 PHB1 NFYC CIT SYN3 GEMIN6 TRIM27 CRADD EXT1 CDC20 MID1 PPP2R5C IGFBP7 TMED5 STARD13 LIPT2 FOXK2 ANKRD33B SLC37A3 RETSAT NWD1 STX4 SLC7A5 NPLOC4 LDLR RNF216 MAGI3 PKD1L1 BCAR3 CDC25C FTO CALM2 GTSE1 SEC22B MXRA7 SIRT4 IFT122 TTC9C NRG4 PTGER4 NOSIP OSTN PDK3 TOX2 DNAJC2 STAM PTK2 KMT5A SSR2 TSPAN13 CDKN3 IGF2BP3 KCNK9 SLMAP PRR11 ATP5F1B USP4 CDK5RAP2 METTL27 TLL1 RPL38 NUDT13 ADHFE1 CCP110 ZNF358 RNF10 ZBTB5 CCNB2 PPARG AIRIM SLC39A10 DR1 SDCCAG8 EMC3 JMJD1C MRPL11 ECT2 INIP RNF121 MSI2 TTC7A NUP88 SGMS1 DKC1 HMGB2 CLCN3 CCNA2 TAX1BP1 CELSR1 MCTP2 ADAM12 SPDL1 BUB1 TCEANC ANKRD13A KNSTRN XKR7 EHMT2 TBX19 POC5 SNRNP48 NUCB1 GTF2F2 PPRC1 TMEM150B H2AZ2 TGFBR2 KIF20B MED13L LSM3 BCAS2 RHBDF2 MEPCE CRTC2 PRKD3 SFMBT2 CSNK1G1 FOSL1 BTD H1-2 GPC5 PRP4K CLPB H1-10 VMP1 RGS2 FEM1A CDK19 SPAG17 EIF3F MDM4 H2AC21 CHD6 TMEM43 BTN2A1 TMEM59 H4C3 PPP2R2B CCDC13 C3orf52 ENTPD4 TOMM40 SMAD3 NUF2 C10orf67 DENND1A CACHD1 PTPRH MDC1 NSUN3 C2orf69 SLC1A2 MGAT4C FER SRGAP1 VTA1 FHL2 STIM1 VAMP4 TENT2 MKI67 MATCAP2 RHOT1 KIFC3 RTL3 CEP350 DENND2B ACP7 BUB1B RAB31 FARSB CITED4 EPAS1 MEF2D ZNF546 CACNG3 ENAH ESPL1 PIWIL3 NUSAP1 LMO7 TUBB1 CDCA3 DSTYK HRH1 QSER1
Column: NIHMS973253-supplement-4.xlsx-Sheet1-Unnamed_17
Caption: in the CIN70 list generated by independent methodology in multiple tumor types (Figure 3A; **Table S3**)

Paper: PMC5997284 (part 2 of 3)
